Paper: PMC4237062
Gene lists read by software from the paper's tables and supplementary files (Rummagene). Names were converted to human gene symbols, whatever the organism studied; row order is not kept.

Column: v1.xml-Table_1-Gene
Genes (11): TYK2, ATG16L1, SMAD3, JAK2, ITLN1, CARD9, NOD2, STAT3, IRGM, IL23R, TNFSF15
